Paper: PMC9580896
Gene lists read by software from the paper's tables and supplementary files (Rummagene). Names were converted to human gene symbols, whatever the organism studied; row order is not kept.

Column: MOL2-16-3666-s001.docx-9-Hugo_Symbol
Caption: overnight incubation with primary antibodies at 4 °C. Antibody information is shown in Table **S1**  Fig. S1. Workflow diagram of the selection process for patients with lymphoepithelioma‐like carcinoma of the upper urinary tract. Fig. S2. Somatic mutation heatmap of case 1 and 2. Fig. S3. Frequency of mutated cancer cells. Table S1. Antibodies used for immunohistochemistry. Table S2. Number of SNPs in different regions of the genome and in coding regions. Table S3. Number of SNP in different regions of the genome. Table S4. Number of INDELs in different regions of the genome and in coding regions. Table S5. Number of INDELs in different regions of the genome. Table S6. Number of Somatic SNVs in different regions of the genome. Table S7. Number of Somatic INDELs in different regions of the genome. Table S8. Gene‐related structure variations discovered by whole‐genome sequencing in two cases. Table S9. Detailed information regarding the tandem repeat regions identified in the primary lymphoepithelioma‐like carcinoma of the renal pelvis tissue in two cases. Table S10. Analysis results of susceptibility genes in two cases. Table S11. Analysis results of driving genes in two cases. Table S12. Baseline demographic and clinicopathological characteristics of 46 patients with lymphoepithelioma‐like carcinoma of the upper urinary tract. Table S13. Univariate regression analysis of pathologic classification associated with overall survival of patients with lymphoepithelioma‐like carcinoma of the upper urinary tract  Click here for additional data file
Genes (19): APC MN1 POLE PLXNA1 MACF1 TP53BP1 HIP1 CLSPN BRWD1 MYO5A KMT2C MDM2 IREB2 SLC45A3 PSIP1 KDM6A HOXA11 TRERF1 NUP98
